Paper: PMC8946945
Gene lists read by software from the paper's tables and supplementary files (Rummagene). Names were converted to human gene symbols, whatever the organism studied; row order is not kept.

Column: diagnostics-12-00745.nxml--Target
Caption: a result, the following targets were selected: SLC7A5, PLXNB2, CRK, PLK2, SPRED1, and IRS1 (**Table 1**)  Selection Criteria of miR-126 Potential mRNA Targets in BCSLC7A5PLXNB2CRKPLK2SPRED1IRS1
Genes (6): CRK IRS1 PLK2 PLXNB2 SLC7A5 SPRED1
